Paper: PMC12090598
Gene lists read by software from the paper's tables and supplementary files (Rummagene). Names were converted to human gene symbols, whatever the organism studied; row order is not kept.

Column: 13059_2025_3580_MOESM1_ESM.xlsx-S12_phenoStats-Unnamed_3
Genes (58): PNLIPRP2, ANKRD11, RIPK2, CTLA4, HLA-DQA1, TLR6, TNFSF15, IRAK4, ERAP2, MACO1, TLR1, SLC22A4, HNF4A, KITLG, XKR6, OCA2, CR1L, SLC45A2, BLTP3A, TNF, SLC24A4, PIGU, MC1R, SLC22A5, IRF4, TLR3, DNAH11, NOD2, CCR5, CD209, TYRP1, MPO, IFNL1, RALY, CASP12, TUBB3, BNC2, TLR9, DEF8, ASIP, NFATC1, TLR4, TLR10, HERC2, HLA-DRA, SH2B3, TLR2, CCR4, MCM6, IL10, TYK2, SLC24A5, NAT2, TGFB2, TOLLIP, ABCG8, TTC39B, TYR

Column: 13059_2025_3580_MOESM1_ESM.xlsx-S15_Fst_outliers-Unnamed_8
Genes (6): SIM2, NTRK2, PLCE1, RNF220, KLHL29, PKD1L2
